Paper: PMC9775665
Source: Rummagene, which extracts columns of genes from supplementary tables. Genes are given as human symbols even where the study used another organism, and not in the table's order.

Column: biomedicines-10-03081.nxml--Genes_Involved_in
Caption: Thus, the expression levels of primary adipogenic genes have been assessed by many groups. **Table 2**  Summary of genes and micro-RNAs screened and validated for lipedemaSynthesis of adipokinesADIPOQLEPCFDTranscriptional regulation of adipogenesisPPARGC/EBPDKLF4NCOR2ZNF423Modulation of insulin sensitivityINSRGLUT4Modulation of cell cycle and proliferationCCND1CDC20CENPFBIRC5KIF14BUB1Lipid metabolismLPLFABP4Lymphatic functionVEGFR-3PDPNPROX-1LYVE1CCL21Maintaining endothelial barrierCDH5TIE-2Thermogenic functionUCP1Inflammatory processesCD11c (ITGAX)Altered micro-RNAsmiR-16-5pmiR-29a-3pmiR-454-3pHormonal regulationCYP19A1
Genes (25): ADIPOQ, BIRC5, BUB1, CCL21, CCND1, CDC20, CDH5, CENPF, CFD, CYP19A1, FABP4, FLT4, INSR, KIF14, KLF4, LEP, LPL, LYVE1, NCOR2, PDPN, PPARG, SLC2A4, TEK, UCP1, ZNF423
